Paper: PMC5469297
Source: Rummagene, which extracts columns of genes from supplementary tables. Genes are given as human symbols even where the study used another organism, and not in the table's order.

Column: v1.xml-Table_12-Confirmed_AD_risk_loci_identified_using_ADNI_data
Genes (37): ABCA7, ARSB, ATXN1, BIN1, CADPS2, CAND1, CD2AP, CD33, CDH8, CHRFAM7A, CLU, CNTN5, CR1, CSMD1, CSMD2, CYP19A1, EFNA5, EPC2, EPHA4, ERBB4, GSTT1, HFE, HLA-DPB1, MAGI2, MICU2, NCAM2, NRXN1, NXPH1, PICALM, PPP3CA, PPP3R1, PRUNE2, RELN, TF, TOMM40, TP63, ZNF292
